Paper: PMC3271971
Gene lists read by software from the paper's tables and supplementary files (Rummagene). Names were converted to human gene symbols, whatever the organism studied; row order is not kept.

Column: 1756-0500-5-25-S1.XLS-Supplementary_Table_1-ID
Caption: used the DAVID http://david.abcc.ncifcrf.gov and KEGG Pathway http://www.genome.jp/kegg/metabolism.html websites and generated a list of **1**  Additional file 1Table S1. Excel table containing detailed annotation of the 136 genes related to fat and lipid metabolism that were primarily selected for analyses  Click here for file
Genes (135): ABCA1, ABCG5, ABCG8, ABO, ACAA1, ACAA2, ACADL, ACADM, ACADSB, ACAT1, ACAT2, ACER3, ACOX1, ACOX2, ACOX3, ACSBG2, ACSL1, ACSL3, ACSL4, ACSL5, ADH4, ADH5, ADH6, ADH7, ADIPOQ, ADIPOR1, AGPAT1, AGPAT2, ANGPTL4, APOA1, APOA2, APOA4, APOA5, APOB, APOC3, AQP7, ARSA, ASAH1, B3GNT5, B4GALT6, CD36, CERK, CETP, CH25H, CYP27A1, CYP4A11, CYP7A1, CYP8B1, DBI, DEGS2, DGAT1, DGAT2, ECHS1, ECI2, EHHADH, FABP1, FABP2, FABP3, FABP4, FADS1, FADS2, FTO, FUT1, FUT2, FUT3, FUT4, FUT5, FUT6, FUT9, GAL3ST1, GAPDH, GBA1, GCDH, GGTA1, GK2, GLA, GLB1, HADHA, HADHB, HMGCR, HMGCS2, IL6, ILK, LDLR, LIPE, LIPG, LPL, LTA, ME1, MMP1, MOGAT2, MOGAT3, MTTP, NEU1, NEU3, NEU4, NPC1L1, NR1H2, NR1H3, OLR1, PCK1, PCK2, PDK1, PGC, PLIN1, PLPP1, PLPP2, PLPP3, PLTP, PPARA, PPARG, RXRA, RXRB, RXRG, SCAP, SCARB1, SCD5, SCP2, SGMS1, SGMS2, SGPL1, SGPP2, SLC27A1, SLC27A4, SORBS1, SPHK2, SPTLC1, ST3GAL6, ST8SIA1, TNF, UBC, UCP1, UCP3, UGCG, USF1

Column: 1756-0500-5-25.nxml--Symbol; 1756-0500-5-25-S2.XLS-Supplementary_Table_2-ID
Caption: used the DAVID http://david.abcc.ncifcrf.gov and KEGG Pathway http://www.genome.jp/kegg/metabolism.html websites and generated a list of **1**  Genes included in the analysesACAA1ACADLACADMACAT1ACSBG2ACSL3ACSL4ACSL5ADH1AADH6ADIPOQAGPAT2ANGPTL4APOA4APOC3AQP7ARSAASAH1CERKCETPCYP7A1DGAT1EHHADHFABP2FUT2FUT4FUT5FUT9GCDHGK2GLAHADHALTAMTTPNPC1L1NR1H3OLR1PCK2PLTPPPARGRXRBRXRGSGMS1ST8SIA1UCP1UCP3UGCG
Genes (47): ACAA1, ACADL, ACADM, ACAT1, ACSBG2, ACSL3, ACSL4, ACSL5, ADH1A, ADH6, ADIPOQ, AGPAT2, ANGPTL4, APOA4, APOC3, AQP7, ARSA, ASAH1, CERK, CETP, CYP7A1, DGAT1, EHHADH, FABP2, FUT2, FUT4, FUT5, FUT9, GCDH, GK2, GLA, HADHA, LTA, MTTP, NPC1L1, NR1H3, OLR1, PCK2, PLTP, PPARG, RXRB, RXRG, SGMS1, ST8SIA1, UCP1, UCP3, UGCG
